Paper: PMC8714398
Source: Rummagene, which extracts columns of genes from supplementary tables. Genes are given as human symbols even where the study used another organism, and not in the table's order.

Column: GRP2021-4227668.nxml--Core_genes
Caption: key active ingredients have good binding ability with the core target genes (Figure 6, **Table 1**)  Results of molecular dockingCCL2HIF1AJUNNFKBIAMMP9CXCL8IL1BTP53AKT1IFNGPPARGPTGS2ICAM1
Genes (13): MMP9, IFNG, JUN, IL1B, TP53, PPARG, ICAM1, CXCL8, NFKBIA, PTGS2, HIF1A, AKT1, CCL2
